Paper: PMC4486839
Gene lists read by software from the paper's tables and supplementary files (Rummagene). Names were converted to human gene symbols, whatever the organism studied; row order is not kept.

Column: fbioe-03-00096.nxml--Symbol
Caption: performed for gene expression analyses in microsphere-based constructs (n = 3–5) at weeks 0, **1**  Genes used for RT-qPCR analysisGAPDHSOX9COL2A1ACANCOL1A1RUNX2BGLAPSPP1IBSP
Genes (9): RUNX2 IBSP COL2A1 SPP1 COL1A1 ACAN SOX9 BGLAP GAPDH
